Paper: PMC3039654 (part 2 of 2)
Gene lists read by software from the paper's tables and supplementary files (Rummagene). Names were converted to human gene symbols, whatever the organism studied; row order is not kept.

Column: pone.0016819.s008.xls-Table_S6-Unnamed_3
Caption: are presented in table S1, S2 and S3 for cDCs and S4, S5 and **S6**  Genes uniquely upregulated in infected pDC after infection with NYVAC-C-ΔB19R.(XLS)  Click here for additional data file
Genes (277): ZBED3, FAABTP, SP100, BBS7, IFIT5, CSF1R, ITGA3, ZNF785, PLPP7, CUL4B, ZBTB9, IFIT3, DHX58, ALDH7A1, EIF3G, PAFAH2, BRCA2, RTL6, SCYL3, POLR1H, KTI12, RNF166, LRWD1, ZNF101, FZD3, STAMBPL1, PATL1, WIPI2, ZNF2, OTULINL, IFNA1, FXR1, SATB1, TWF2, ANP32B, GPR146, TAF1C, FPGS, DNPEP, ART3, MTCL2, TSPO, RIMKLB, DNAJC24, PRDM4, TRIM45, TRMT112, SC5D, CTNNBIP1, TRIM21, C9orf85, LTA4H, SWT1, RIPOR1, TMX1, PIAS2, ADPRM, AFF3, SLC25A27, PXMP2, HIRIP3, KIAA0513, RPL36, CLN8, ARHGAP35, ZNF581, JAK2, RSRC1, NME8, CPT1A, STAT1, YES1, NHLRC2, ATP2A2, ATP2C1, NT5C2, AMPH, DYRK1B, PYCR3, STAT2, SLC38A5, STK11IP, GATD3, PDGFRL, ARID5A, RXYLT1, CLASP1, PTDSS1, GBX2, TOMM40, TENT2, LACTB, RAB11FIP4, LAP3, RADX, ABHD4, DDX24, ETNK1, TRIM14, RXRA, RNF135, FES, IFNA2, BLVRA, UBFD1, ATP6AP1, SUGP2, TTC31, USO1, RPP25L, WDR27, RALGDS, ARHGDIB, IDH3A, NAV1, HLA-DMA, MRPL24, LSM7, DDX56, PHB1, EIF4A2, PRR5L, SLC7A1, PHPT1, BUB3, HPS5, GCHFR, LGMN, HOXB7, POLR2H, FST, ZNF500, SEC23IP, FBXO9, AARSD1, CDC73, TINF2, IFNB1, SAP130, LRRC20, AURKA, CUEDC1, STOM, SPATS2L, CSRNP1, ADCY3, SRSF6, BDKRB2, NSD3, NR1D2, PRICKLE4, ALPP, IFI6, RCBTB1, CGRRF1, CSDE1, ZNF773, SPSB3, CCT6B, RCAN3, UTP14C, TYK2, VCPIP1, DDX42, ST3GAL1, ARK2N, LRRC14, POPDC1, SSR4, CBLB, RPS29, RB1, WDR82, RBM45, TREX1, CRKL, DPH3, CDK4, CNTLN, H4C5, JMJD8, ZNF800, BYSL, DOCK10, SASH3, ZNF324B, ABCB7, NUDCD1, DCBLD1, TIPE1, BAIAP2, OASL, NCOA7, YEATS2, TOP2A, SMAD3, TLR7, DMAC2L, SPDL1, ACTR6, PPP3CC, TGFB3, ZBTB20, NIPA2, ILKAP, ARMC6, FKBP2, FEM1C, TNFRSF11B, GFI1, FAM167A, NFIX, DNTTIP1, BCAT2, TST, MME, ARID4A, TMUB2, RPL19, CTU1, MAP3K6, VASH2, PIGS, ANKZF1, ACTR8, GPR34, NUBP1, PKIG, SNU13, PLEKHJ1, CEP95, BET1, TBC1D10A, ACTR1B, RPP25, DDT, LY6E, UNKL, GRK6, SOAT1, MAP3K4, OGA, FBXL8, PTEN, BHLHE22, AP3M2, MCM2, GSTCD, PECAM1, UNG, DIPK1A, MT1A, DISC1, GNG5, ARFRP1, ALKBH2, NOB1, GTPBP2, ERLIN2, UBE2L6, SLC9A8, MAD2L1BP, ACSL4, RNF19B, SEPHS2, TPD52L2, MIER1, TMCC3, SP140, RHOH, GCNT2, EIF3K, CXorf38, IRAK4, OGFOD1, RAD9A, MRPS23

Column: pone.0016819.s008.xls-Table_S6-Unnamed_5
Caption: are presented in table S1, S2 and S3 for cDCs and S4, S5 and **S6**  Genes uniquely upregulated in infected pDC after infection with NYVAC-C-ΔB19R.(XLS)  Click here for additional data file
Genes (279): TMEM97, PARP10, NHP2, IFI44L, RPS6KA1, LAGE3, NLE1, UBE2T, DBT, GSTK1, ALG10, SEL1L, OAS2, TOMM34, OR52K2, GLDN, BLM, GRIPAP1, PTPA, EIF3B, COA4, GPRC5C, ELP2, TMEM216, H2BC21, METTL27, ORC5, NIPA2, RBPMS, CIB2, C19orf73, PIK3R2, RNASEH1, PLD6, PHF12, IL18RAP, NAA10, GARIN4, FXYD5, HSD17B8, HELB, DDX50, SCNN1A, ZNF93, PHF19, ECHS1, CGNL1, CDK5RAP1, WDR5, EXPH5, TMEM248, NME1, CLPP, APRT, VPS18, ZSCAN2, DHRS12, CARD16, DGLUCY, SNX17, NUP153, SBK1, GCAT, NPC1, PIGB, PKLR, COX5A, RFC2, ZFP36, RPUSD2, MXD3, HDAC1, ST3GAL5, COBL, SUGP2, TYW3, GMDS, MRPL16, HECTD2, TRIM14, ZNF696, ZBTB43, HMHB1, NFATC1, TPRG1L, RGS3, TLR1, NUDT3, ARHGAP42, ATOSB, TFPT, ZC3HAV1, SNRPA1, TOR1B, GZMH, PARP12, SLC44A4, DUT, ABCG5, KLHL22, LSS, PSMD4, SIPA1L2, SLC29A3, SSNA1, SCO1, NXF1, MRPS6, ICMT, SPATC1L, HCFC1, AMPD3, PLEKHF1, NOP2, EAF2, B3GNT2, OGFR, GYS1, CEBPA, HAMP, GORASP1, CAVIN2, FAM50A, VANGL2, UNC45A, PRXL2C, RGS12, MICB, MOB3A, SLC2A8, RELA, STAU1, NLRC5, CD2AP, KANSL2, WNT10B, AZI2, KNL1, ABHD6, PANK2, NUDT5, CYB5A, IFNA16, PKN2, SLC25A35, NOPCHAP1, IRF1, BOD1, SP110, ENO1, TNFRSF19, PTPRO, MOV10, ELOF1, CTDSP1, RASSF7, WRAP73, CDC34, TNF, SELL, SHC1, HELQ, NECAP1, TRIM5, CHLSN, CCDC120, EIF4A1, NFKBIZ, PRKCQ, HOXC9, CXCL16, YPEL5, RFC3, IFIT1, INF2, TSHZ1, NMRAL1, AVEN, AGPAT2, SZRD1, SAYSD1, IL15, POLR2I, KMO, CSNK1G1, DPEP3, TACC3, ITIH4, OXA1L, ZNF671, PDK2, EIF2AK2, NF1, EXOSC9, TIMP1, GPR55, CHAMP1, FOXJ2, CD59, RAB24, MSRB1, EVL, TMEM160, FSTL3, BCL7A, LILRA5, MTMR6, PLP1, NME7, RSL1D1, USP47, DPM2, YIF1A, TPM1, TRA2A, ATP6V0B, HACL1, ADAM9, TDP1, PRG2, TIMM22, TBC1D10C, SLC35A5, IMPDH2, RMDN3, RCC2, RPS5, ZNF763, CCDC9, ZNF816, EDF1, ZNF174, CORO1A, CCDC12, CAST, RAB11FIP3, SPTLC2, CEACAM1, OSBP, MRPL41, PSME1, RYBP, VAV1, KIF20B, SLC7A5, KLHDC3, STK4, BST2, SCYL2, CREB3L4, NPSR1, NGLY1, VEGFB, LIX1L, FLOT2, MED29, LGALS1, CCNB1, TMA7, STIMATE, CILK1, ID3, GRAMD4, ANAPC11, NFKBIE, HMBS, LGALS9, BAIAP2, WDCP, APOBEC3F, ZDHHC21, CENPV, GADD45B, TSR3, EEF1AKMT1, ODAD4, TFEB, HERC5, PPP2R1B

Column: pone.0016819.s008.xls-Table_S6-Unnamed_7
Caption: are presented in table S1, S2 and S3 for cDCs and S4, S5 and **S6**  Genes uniquely upregulated in infected pDC after infection with NYVAC-C-ΔB19R.(XLS)  Click here for additional data file
Genes (281): DCPS, RAB3GAP1, NSUN5, SPPL2A, DDX59, KICS2, POLR1C, PALS1, TIPIN, PRR3, RPL4, CREM, ACO1, PML, NISCH, UFSP2, CHST10, ZNF250, FOXRED1, DNAJC13, SLC1A3, ZFP30, RASD1, FOXP1, ETFRF1, FLII, DNMT1, CDCA7, RAB2B, RTN4IP1, ORAI3, BBX, PHF13, TREML2, TIMELESS, MMAA, CHSY3, MXD4, TMEM219, POLR2G, EPC1, BAD, COA7, IER5L, PDHB, HLA-DMB, CHCHD10, PHACTR4, ABCA7, TMEM177, SCNM1, EHMT2, CISH, PSAP, BCS1L, SAT1, ZMYND19, RBM4B, ZFP82, ZKSCAN3, STX2, TAP2, ACADSB, ZNF77, VPS35, NEDD9, RTL10, MICU2, PPIL3, IFT122, RRAGC, PCMTD1, LAMTOR2, ZNF324, ALKBH1, SSR1, TMEM60, TAGAP, ITIH1, TMEM140, AKIP1, CREB3L2, ZCCHC14, FBXO7, GUK1, NXT1, GPR180, NRROS, PFDN5, COPRS, TRIM5, FUT8, PCNX1, MGAT4A, FBXW7, RPS29, UBQLNL, OCEL1, IFIT1B, CHST12, TAP1, WASHC1, SLC31A2, GLRX, NUDT16L1, MIF4GD, ZNF266, B3GALT6, GPX4, COQ2, CHRNB1, DDX41, TCEAL4, SHFL, ARHGAP31, ZNF551, H2AC21, SH2B3, CIAPIN1, ZNF618, NDUFB11, ATG2A, VRK2, ZCCHC17, ZNF688, RPL31, FGFBP2, NME1, BAZ1A, RBFOX2, ZNF555, ANKS3, NMI, GRB2, SUB1, SCYL3, SLC39A3, RASSF1, C11orf68, PTPN6, MAT2A, RALA, ULK1, ZNF791, CEP55, GNS, KIF1B, THYN1, PPP2R5A, PHACTR1, TKT, MRPL32, RBFA, IFIT2, ELOB, LUC7L2, GAMT, AP1M1, UPF2, STX16, KSR1, MCCC1, ZNHIT1, PSMC1, LMNA, BRICD5, KLHDC2, PLAT, DOLK, MAP3K8, CDKN2D, ANKFY1, ISCU, CACHD1, AKAP7, OSGEP, BRWD3, DEXI, MLKL, GRIN3A, ZCCHC24, XRCC1, IFNAR1, NDUFA9, GIT2, PLSCR4, NFX1, PRNP, IFI44, ARHGAP11A, CERS4, ZFP42, EIF3D, RO60, TSC22D3, CSTB, IMPA1, STX17, RPS11, CEP97, MYD88, REXO2, TMEM50A, RIPK2, UVRAG, IRF9, PEMT, ITGAL, SDE2, ENTPD7, UBALD1, SLC71A2, EXOSC4, CCNB1IP1, CPNE6, RPL35A, JUP, PHETA1, NUDT22, ZNF446, TRAFD1, G3BP2, RAB21, OXR1, AKT2, MADD, APOL3, PSMB8, C7orf25, ZCCHC7, GTF2B, ADH5, DDX39A, EFNA4, ZNF526, TLR6, RPS3, ELP3, IFI35, IDH2, PHF19, POGK, GNB1L, NVL, COQ10B, KCTD8, THTPA, MRPS5, CCDC112, TRAPPC2L, ERICH3, VPS26B, ATL3, TRIM26, TALDO1, POLR2F, BMP4, CXCL9, MAN1A1, PHF23, ITGA4, CRELD1, UAP1, SCARA5, RABEPK, CD5, STMN1, RUNDC1, CAPS, IGFBP3, XAF1, SRPRB, COASY, SH3TC1, HESX1, MPV17L2, ACVR1, MKNK1, METTL4, SLC5A6, CTSH

Column: pone.0016819.s008.xls-Table_S6-Unnamed_9
Caption: are presented in table S1, S2 and S3 for cDCs and S4, S5 and **S6**  Genes uniquely upregulated in infected pDC after infection with NYVAC-C-ΔB19R.(XLS)  Click here for additional data file
Genes (277): TNFRSF1B, GTF3C3, DTX3L, MPPE1, PARP4, PIAS1, HAGH, CALHM2, ICAM2, DENND5A, DENND1B, LAMTOR4, GNPTG, ZNF395, ITPR1, HHEX, HMMR, GSTA4, HLA-DPA1, PTDSS2, COQ6, RIPK3, ENPP2, AHCYL1, MCAT, KYAT3, DCTPP1, EBNA1BP2, PCGF5, CNOT4, EIF4EBP1, CMPK2, POLRMT, BRK1, NIFK, HSH2D, DMAP1, CNTN4, ZNF207, FAM111A, APPL1, ZNF160, SLC5A3, IFNGR2, STAU2, ENKD1, PROK2, CD164, SH3BP4, GNPDA1, RRAGA, DDB1, ZBED4, CBX2, LMBR1, SURF2, TIGD1, ADAP2, UBE2G2, SEC22B, TUBGCP2, NAP1L3, DEDD2, NAPSA, PSMB8, PXMP4, LSM4, ACTRT3, GTPBP3, ELK4, POLR1C, ELF2, ZNF273, RNMT, AKR1A1, SACK1D, RNF144A, MED11, CDKAL1, ZNF710, ZNF416, FOXP1, PRR11, CASP4, POLB, WDR74, MVK, CFB, RPS15A, FARSA, RPS19, MORC3, HLA-E, NDUFS5, PSMB1, ARHGEF3, POLR3B, DPY19L4, NCOA1, RNF113A, RAB5C, PYGB, ARMCX2, MYG1, P2RY6, UBE2L6, NAT9, STAT1, ACOT7, CFLAR, CCP110, H1-10, IFIH1, ANTKMT, PRPSAP1, FXYD6, KARS1, TNPO1, RPL8, TRAK2, BIK, PWWP2B, PEX14, DDIAS, LARP4B, CLIP3, CAPZA2, CCNQ, BTG1, UNC50, NDUFV3, MEF2D, ECE2, DPH5, DHRS12, GLG1, COTL1, CNN2, DNAAF2, C1orf74, PTPRA, RPS12, AMZ1, FILIP1L, SECISBP2L, SPSB2, HDDC3, KBTBD2, TRMT10B, AMMECR1, BATF3, SH3GL1, C1orf35, MMGT1, AP3B1, IL1R2, PPP2R2A, COG2, FURIN, TBC1D9B, IGFLR1, SMU1, TECPR1, MUSTN1, MAGIX, HDAC3, RBL1, TAPBP, ZMIZ1, SNX29, CEMIP2, ABHD10, CCM2, MRPL34, EEF2K, TIPRL, WDR1, TUT1, ATP5F1B, PRKCH, GNA15, SETX, RINT1, CD300LB, THUMPD2, LHB, KIF5B, CCS, TRAF6, SLC25A28, PUSL1, PMM1, GSK3B, BRI3, SLFN5, HAUS8, RUNX3, IFNA10, MFNG, ABHD15, TXNDC12, S1PR4, MT1X, MSX1, GCH1, DOCK8, GEMIN4, UBA52, ZNF467, FGD3, IL18, ADK, SLC25A38, BEX3, RIN2, PSME2, E2F2, ABHD17B, TOLLIP, TNFSF13, AR, CDKN1A, GBP4, TRIM22, BRD3, TUFT1, SLC30A7, NUDT18, DNAJB1, KCNH8, SNN, KCNJ2, ELMOD2, FOXD2, QKI, TBC1D14, LIPJ, PIM3, ESRRA, POLE2, PAGE1, ZNF789, NEXN, NRAS, NUP210, ZNF3, GBP2, OTULIN, SLC43A2, COG7, TAP2, KYAT1, DIP2A, FASTKD4, IQCC, TMEM134, WEE1, CUEDC2, PLAGL2, TP53RK, HDGF, CTPS1, STOM, STN1, SFT2D3, HTRA2, ADAR, BID, SOX15, NCOA4, OCIAD2, SNU13, DTNBP1, WASHC4, IL13RA1, TRIAP1, LYN

Column: pone.0016819.s008.xls-Table_S6-Unnamed_11
Caption: are presented in table S1, S2 and S3 for cDCs and S4, S5 and **S6**  Genes uniquely upregulated in infected pDC after infection with NYVAC-C-ΔB19R.(XLS)  Click here for additional data file
Genes (253): LZTFL1, POU2F1, CYC1, ARPC2, TRADD, PSMG3, UBTF, RPA4, MRPL36, ALKBH4, NDUFB10, PDIK1L, FGR, KCNA5, CHRNA1, MOB1B, PFKP, TFAP4, PPA1, IGF2BP3, RERE, YPEL3, MRPS2, MMACHC, NIPAL1, TTF2, ZNF189, RAVER2, GAMT, VPS28, COX8A, FYB1, LY9, VAC14, LARP1B, EIF4ENIF1, SRBD1, LNPEP, PLAGL1, MMP28, ENTR1, SKIC3, WDR59, GOT2, SLC26A1, PLAAT2, KAT7, C11orf58, C4orf33, FUT4, UNC119, SP110, CEP85L, GALK1, TRIM69, MED25, PAPPA2, JADE2, FAS, ARHGAP21, ARIH2, CTSC, PSMB9, VRK1, DORIP1, ALKBH6, RSAD1, CASP10, DUSP3, SNX6, EMP1, KCTD20, SLC9A1, SSR3, SNRNP25, EBAG9, CEP68, PBX3, STOML1, YAE1, SKP2, ARHGEF7, ATP7A, RIGI, ZBTB48, MRM2, IFITM3, TMEM179, RNF40, IRAG2, SH3BP2, CHD8, HEATR6, ROCK1, UBE2I, MYOF, HOXB2, RRP36, PFN4, UBL3, ASTE1, PCGF6, MRPL55, XPC, TCF25, PXK, RMI2, ANTXR2, ANKFY1, ARHGEF19, RBM28, PPP1R7, ADSL, BEX5, MCM8, MCC, NUP107, IL16, UBXN1, BOLA1, VASH1, LTV1, PDE3A, PHACTR2, BTN3A1, B4GALNT1, PTGER4, AIF1, ZNF766, ERCC2, MPST, HDC, C1orf50, RCL1, FAM20B, CTNS, OR3A3, DCP1A, THOC1, CHSY1, EMC4, ANKS1A, MAN2A2, IFNAR2, VAMP5, MVP, C22orf39, KAT8, IKZF2, CSTF3, ASB2, CISD2, ZNHIT3, ZFYVE26, ZUP1, SESN1, SMPD3, PLXNA1, GCA, MRPS24, CXCL10, MOB3C, ADPRH, ZNF165, MIEF1, SMARCA4, LAIR2, CELF2, MOAP1, EXTL2, SEMA4F, CFAP251, NDUFB7, PHETA2, ZNF511, ATP5PD, SUZ12, UBAC1, SV2B, NTAN1, GCNT2, C4orf46, RPP40, FIG4, EIF2S2, LMO2, CAMSAP1, NELFA, POLR3C, ZNF235, TRIM4, PPTC7, UROS, ARK2N, MYCBP2, CNOT4, CHCHD4, KIAA2013, PRUNE2, BDH1, SLC4A3, DNAJB6, C11orf24, RBM12, ZNF439, GNL3, TNFSF10, MROH8, ARHGAP45, DDX60, MCM7, RTCB, CKAP4, XYLT2, POLR3K, CSRP1, TPK1, MANBA, ZNHIT2, ASB6, ACADVL, NRDC, XIRP1, VCL, AEN, IFITM1, ZKSCAN4, COMMD7, SLC25A44, PALD1, KLHL26, MNT, ZSCAN16, SNTB1, CCDC149, PRMT5, BEST4, PXMP2, SCLT1, TMEM263, EFCAB12, SUPT3H, USP14, DHRS13, SNAP47, DNAJC15, FCHSD2, CTDP1, GCH1, CEP128, DRG2, CAMK2G, ZNF343

Column: pone.0016819.s006.xls-Table_S4-Unnamed_1
Caption: for each mutant are presented in table S1, S2 and S3 for cDCs and **S4**  Genes uniquely upregulated in infected pDC after infection with NYVAC-C-KC.(XLS)  Click here for additional data file
Genes (64): WDR33, BTK, TEX10, TLR9, SNIP1, DNAJB13, KIF6, GRHL1, PDSS2, MAP4K1, CLBA1, CDHR1, YIPF2, ZSCAN2, ARHGAP11A, COL9A2, PSIP1, MTR, FOS, TREML1, MFN2, OSBPL9, C5AR1, MIS18BP1, WDHD1, CCDC14, RNASET2, ZBTB39, FBXO33, RIT1, TXN2, PARP1, GALT, ST6GALNAC4, SLC7A11, ACTN2, UBE2V1, BTNL2, PMP22, MSH5, SHROOM2, TNK2, CPED1, SIRAL1, GPR142, GABRR2, VWA8, PAQR6, NPTX2, HMOX2, IFRD1, PAN2, ZNF304, FAM221A, NCKAP1L, ZNF143, UTS2, WNT16, ABCA2, TWIST1, GPRC5A, PDK1, C16orf89, USP5

Column: pone.0016819.s006.xls-Table_S4-Unnamed_3
Caption: for each mutant are presented in table S1, S2 and S3 for cDCs and **S4**  Genes uniquely upregulated in infected pDC after infection with NYVAC-C-KC.(XLS)  Click here for additional data file
Genes (63): HMBS, TUBG2, NDRG3, UTY, CCNB3, ST8SIA3, SIGIRR, WNT2, OR2AG1, NFE2L1, ZBTB7B, CHPF, GNG13, NKAPD1, CNDP2, FOXR2, B3GALT5, DMXL2, PRORP, CLDN1, HDHD3, ACMSD, MAPKAPK3, LIN54, SRPK3, COL12A1, RIN3, DDI2, VARS1, ASXL1, CD74, TRIM63, ISLR, CBX4, FILIP1L, TXNRD1, ZNF37A, CHODL, CASP6, RECQL5, CEBPG, CALU, POLM, NAV3, ZIC2, ANO8, GSTCD, TMBIM1, MIMS2, CYP1B1, TRNP1, NCKIPSD, NODAL, TMEM63A, TMEM123, OR14J1, UBR4, SLC6A13, RSU1, PLCB4, NDUFAF3, SCT, G0S2

Column: pone.0016819.s006.xls-Table_S4-Unnamed_5
Caption: for each mutant are presented in table S1, S2 and S3 for cDCs and **S4**  Genes uniquely upregulated in infected pDC after infection with NYVAC-C-KC.(XLS)  Click here for additional data file
Genes (61): C8orf76, MTF1, CSTF1, MECOM, SGPL1, SLIT1, RAB6B, BCCIP, CYP2C8, HDDC2, RLIG1, RPS6KA4, CSK, MED20, ITPRIPL1, RAB11FIP5, HEMK2, MAN2B2, CFAP47, ERVFRD-1, ESYT1, ATP6V1B2, CRLF2, CDK7, SLC9A7, RAD50, AFF3, DCAF16, FAM222A, DSCC1, COXFA4, PABPN1, RBM5, RNASEH2C, CARF, RPS4Y1, ANO9, INPP5D, TMEM176A, MYL11, TRPC5, OR51G2, RTN1, GRHL3, CFAP206, KAT2A, RASL10B, PDE4D, ZBTB21, LIMS2, CHML, TMEM63C, DCHS1, MTMR3, MOS, PPBP, GNAI2, GLI1, NELL1, SLC22A12, MKLN1

Column: pone.0016819.s006.xls-Table_S4-Unnamed_7
Caption: for each mutant are presented in table S1, S2 and S3 for cDCs and **S4**  Genes uniquely upregulated in infected pDC after infection with NYVAC-C-KC.(XLS)  Click here for additional data file
Genes (25): ZFP37, TIRAP, MMP9, KSR2, PRRX1, LGALS13, VPS36, RNF41, APBB1IP, CAMK1G, CSGALNACT2, PRKCD, ZNF711, CDH7, COXFA4L3, MXI1, SPACA1, EPB42, CLIC3, AMZ2, CREBBP, MRPL4, SRXN1, SYNGR1, POLR2D

Column: pone.0016819.s005.xls-Table_S3-Unnamed_1
Caption: of the unique genes for each mutant are presented in table S1, S2 and **S3**  Genes uniquely upregulated in infected cDC after infection with NYVAC-C-ΔB19R.(XLS)  Click here for additional data file
Genes (63): RNASE10, GSDME, HEYL, C1orf115, PCBP1, DPP6, TOP2A, NRM, HCFC2, RNF19B, NSUN2, FLVCR1, IFT46, PSMD5, RPP25L, IFIT1, CDC16, MACROH2A2, ERLIN2, EVC, NUTF2, ANAPC11, ATP5IF1, BTNL3, GPRC5C, IL31RA, TIFA, TOR1B, STAT2, DHX58, NPC2, FOLR3, SLC27A2, POLR2C, ZNF143, TNFRSF10A, IFIT5, LARP4, TCIRG1, ZSCAN29, BAG5, ANXA11, LAP3, ABCG1, SP1, CLN8, INPP5K, COL9A2, UBE2R2, CWF19L2, MANBAL, KPNA5, LHX4, S100A2, ARMCX3, DNAJA1, HK3, CHAF1B, ATP2B3, MUC20, RIMKLB, ZC3HAV1, FBXL8

Column: pone.0016819.s005.xls-Table_S3-Unnamed_3
Caption: of the unique genes for each mutant are presented in table S1, S2 and **S3**  Genes uniquely upregulated in infected cDC after infection with NYVAC-C-ΔB19R.(XLS)  Click here for additional data file
Genes (64): CYP26A1, ERLIN1, CDKAL1, ZBP1, WNK1, HOXC13, ZNF326, MICOS13, BAZ1A, OR4C13, EXD3, PLEKHA4, RCVRN, USP40, TRIAP1, SMARCAL1, TYRO3, PTGR3, RNF19A, SPOP, XKR6, ZNF121, HSH2D, PDGFB, FUCA1, NCF4, PXMP4, EXOC7, AHRR, LARP1B, MAP3K8, IFIH1, ASH1L, RDM1, HELZ2, KSR1, NFKBID, IFNAR1, C9orf152, RPP38, ATP6V0D1, ARMH3, CLEC18C, DLGAP4, SHFL, ATAT1, SLC9A9, IFI44, CYREN, HERC4, COA7, HECW2, VKORC1, RBM28, PAPPA2, TMEM60, DAD1, RAB8A, CNOT4, PTPRA, CYP11A1, CXCL1, FKBP8, ACAD11

Column: pone.0016819.s005.xls-Table_S3-Unnamed_5
Caption: of the unique genes for each mutant are presented in table S1, S2 and **S3**  Genes uniquely upregulated in infected cDC after infection with NYVAC-C-ΔB19R.(XLS)  Click here for additional data file
Genes (22): CEP83, CD101, BDNF, BCAP31, SS18L2, CMYA5, ANKFY1, RBM12, RIGI, TRIM69, DCP1A, SMCO4, BMP1, DDX43, COX8A, SP110, DDX5, PSME1, ALOX5AP, SMCP, DNHD1, NRDC

Column: pone.0016819.s010.xls-Sheet1-Table_S8_List_of_genes_involved_in_the_antigen_processing_and_presentation_pathway_and_B-cell_function_pathway
Caption: TAP2, CD40, ICAM1, and ICOSL are genes included in the B-cell function pathway (see **table S8**)  List of genes involved in the antigen processing and presentation pathway and B-cell function pathway.(XLS)  Click here for additional data file
Genes (66): NFYB, HLA-B, HLA-DMA, KLRC4, CD74, IFI30, HLA-DRB3, HLA-DPA1, KIR3DL1, HSP90AB1, PDIA3, KIR2DL2, KIR3DL3, TAP1, RFXAP, CIITA, PSME2, HLA-DPB1, HLA-DRB4, CD4, TAP2, KLRC3, CANX, HLA-G, HLA-DQB2, NFYA, IFNA5, IFNA21, TAPBP, HLA-C, RFXANK, HLA-DQA1, B2M, IFNA1, HLA-DMB, LTA, CALR, KLRC2, KLRC1, CTSL, HLA-DRA, CTSS, LGMN, HLA-DRB1, IFNA6, HLA-DQB1, KIR3DL2, PSME1, IFNA7, CTSB, CD8A, HLA-F, HLA-DRB5, KIR2DL4, HLA-E, HLA-DQA2, KLRD1, NFYC, HSP90AA1, IFNA4, CD8B, IFNA2, KIR2DL1, KIR2DL5A, HLA-A, KIR2DL3

Column: pone.0016819.s010.xls-Sheet1-Unnamed_1
Genes (16): KIR2DS3, IFNA8, IFNA16, KIR2DS2, KIR2DS1, KIR2DS5, IFNA17, IFNA14, CREB1, IFNA10, HLA-DOB, IFNA13, HSPA5, KIR2DS4, HLA-DOA, RFX5

Column: pone.0016819.s010.xls-Sheet1-Unnamed_2
Genes (66): CD8B, CLDN5, CLDN8, PTPRF, HLA-A, ITGA9, CLDN7, HLA-DRB5, CD274, CLDN6, NECTIN1, PTPRM, MADCAM1, ITGA6, PVR, HLA-DQA1, ITGB2, CD276, CD40, OCLN, CLDN9, NRCAM, ITGA4, ITGB8, CD40LG, CADM1, HLA-C, CD8A, F11R, NCAM1, HLA-DPA1, ITGB1, CD226, ICOS, HLA-DOA, L1CAM, NECTIN2, CD34, HLA-DRB1, HLA-DOB, HLA-F, MPZL1, CLDN3, ITGAM, HLA-G, HLA-DRA, HLA-DQA2, HLA-DRB4, NEGR1, NECTIN3, CADM3, SPN, ALCAM, ITGAL, NCAM2, HLA-B, HLA-DRB3, PDCD1LG2, HLA-E, HLA-DPB1, ITGA8, ITGAV, GLG1, ITGB7, CD58, CLDN4

Column: pone.0016819.s010.xls-Sheet1-Unnamed_3
Genes (67): SDC1, NRXN3, NLGN3, CD22, VCAN, HLA-DQB2, JAM3, CLDN10, HLA-DQB1, CLDN20, NLGN1, HLA-DMB, CLDN11, CLDN23, PECAM1, SDC2, JAM2, SDC4, CDH15, ICAM3, CNTNAP1, CLDN16, CDH3, CLDN19, MPZ, CDH5, CD2, NFASC, PTPRC, SELP, CD6, CLDN2, SDC3, SIGLEC1, PDCD1, CLDN14, CD86, CLDN1, ICAM1, CD4, ICOSLG, MAG, CNTN1, SELE, CD99, CNTN2, CD80, CD28, CDH1, CDH2, CDH4, CTLA4, ICAM2, CLDN15, VCAM1, ESAM, NRXN2, SELPLG, CLDN17, CNTNAP2, HLA-DMA, CLDN18, SELL, NEO1, NRXN1, NLGN2, CLDN22
